Paper: PMC5432281 (part 1 of 2)
Source: Rummagene, which extracts columns of genes from supplementary tables. Genes are given as human symbols even where the study used another organism, and not in the table's order.

Column: oncotarget-08-26591-s003.xlsx-mRNA-Ensemble_ID
Caption: tissues. Among them, 640 mRNAs were downregulated and 1580 mRNAs were upregulated (Figure 1C–1D, **Supplementary Table 2**)
Genes (2200): GLYCTK CX3CL1 RARG CYBA MPZL1 NQO1 MROH2A DNMT3L EEF1A2 FITM1 MICAL1 GRAMD1A POU2AF3 POF1B TRIM17 RNF44 ASPA PRR15 C3orf52 MAPK13 SLC61A1 TSPAN3 TTC39A PAPSS1 FBXO41 ALDOB IQCE SERPIND1 RRM2 SEPTIN5 AOX1 ALDH6A1 TMED3 ZNF385B GCAT SLC16A1 DNAAF9 PPP1R1A TFAP2A CYS1 ZWINT NOTCH3 ADH1B MYO1C PBLD TUBA1C SLC13A5 DOCK1 ALDH4A1 ING4 ETNPPL LIMK1 PPP2R2C CMTM1 PPP1R14C ZNF239 JCAD MYRF ASAP2 SNRPN CLCF1 ORM2 CTSH DUOX2 TUFT1 PPP1R9A DBNDD2 IGSF3 BAAT IGFBP5 ELF4 C4A TMEM176B EHF DENND6B FGFR1 EHD2 ADM5 CYP3A43 RSPH14 ANO9 TMEM165 TBX15 ASL ANGPTL6 B3GNT5 ADRA2C PRRG2 ORC6 CAMSAP2 SOX4 ACSS1 SPARC ITGA2 PPP2R1B GPX8 MST1R CDH23 ZNF300 STARD3NL ZNF512 PC TMEM54 MT1E PSORS1C1 CYP2A6 C2CD4C ITIH4 HTRA3 HOXB2 PCDHGB1 SLC37A1 FAM171A1 CCDC24 LGALS3 FGB PROZ SCARB1 RNASEH2A CFHR3 PARD6B CCDC112 B3GALT4 ABCA6 LDAF1 FERMT1 CDH11 APCDD1 MIGA1 CEP15 SLC22A7 ISLR GIPC1 STIL UNC5B PIGC VEPH1 ELMO3 PKDCC PTTG1 MOGAT3 H2BC21 COL12A1 CPN2 CBS GPD1 RHOV FSCN2 CAPG PRELP PMAIP1 RNASE4 SUSD2 LAYN GADD45G RAD51 CNNM4 COL15A1 ALOX5AP DSCAML1 PLIN5 RAI1 SLC22A15 ANKRD18A MNMIP1 FAM220A ABCC1 CENPM DNAAF11 JAG2 MBOAT2 CACNB3 PRSS23 RHOC ACTG2 RCL1 MYL9 DMWD CFHR2 ASS1 MINDY1 TM4SF1 ANXA10 FMO3 DAO COL5A1 SNAP25 LRIG3 TRIM6 PLEKHG6 ATF5 THRA GALNT18 ITPR3 TMPRSS6 MAN1A1 FNBP1L BBS1 PAPLN INS-IGF2 ANGPTL8 DMKN ACOX2 AP1M2 MYEF2 CFAP43 PRAP1 BUB1B ACSM2A LAMA4 FUNDC1 ADAMTS13 H2AC7 SLC12A2 MFNG TMEM267 AQP9 ELOVL1 ATAT1 NPAS2 TMEM107 FUOM BCL9L HUNK GALNT4 CD151 RBP5 KCNJ8 TUBA1A TMEM82 MTCL2 CCNO DIO1 KCND1 BTBD3 UNC93A FAP CES3 MT1A GREM1 RABL2B PAH SRGAP1 PACS1 SLC44A3 SMOX AKR1B1 TROAP EEF1E1 KCTD11 ZNF213 CD14 NIPA1 KNG1 CYP1A2 EPS8 TBX2 GCSAM MTMR11 PIP4K2C CLDN7 AGXT RERG ARK2C MCM7 HSD17B6 CXCL6 CYP2E1 B4GALNT4 TRIM56 APOF PCDHB8 GPD2 SORT1 CCDC148 WDR90 ALDH2 ARHGAP44 ACSM5 CAT SERPINH1 EPHX1 MYO5B AHNAK2 ABAT BAX SYT13 TRIP13 PRR15L AQP1 AGMAT KCNQ1 NOX4 AMDHD1 ARHGEF17 CD248 MAGED4B DPY19L2 ADORA2B SERPINF1 ST14 SLC6A8 F2RL1 FBXO32 GRHL1 GNMT PCDHB13 GAL3ST1 ACOT12 OLFML2B NRSN2 OXER1 CYP27A1 CDKN3 DOK7 HOXB6 ANGPTL4 PKP3 CPD GBP7 NHERF2 PLEKHG5 MUC1 CFAP119 ANXA2 DPYSL3 ZNF581 HAMP KRTAP5-1 FMN1 STMN1 MISP IFT140 SLC4A11 C1orf210 NALCN MARCO LPCAT1 TCEA3 GHR SUCO DPEP1 SLC2A11 MT1H ZSWIM9 AMOT TIMP2 NDN MMP7 ACSS3 NPM3 SYT8 TEX9 NOA1 NAT14 CRMP1 NTM FRAS1 TCTN2 GOLM1 ABCC9 ADH1C NME2 TMTC2 CCDC14 ESRP1 BCO2 ARHGAP39 CRYL1 TMEM163 HMOX1 CD34 NEO1 MOB3B HYAL1 LETM2 RND1 MICALL2 ATP2C1 CDA TNFRSF25 LPCAT4 C19orf33 ABI2 SLC24A3 C1S KCNS3 NABP2 RPS4X SLC35F3 MMP14 POU5F1 INHBC EPB41L1 TTPA CFH BCL2L1 TRIM65 PCLO NLGN2 PDGFC MKI67 MAP3K21 NAGS UNC119 CRYAB NUSAP1 SLC16A8 ENTPD2 CRABP2 BMP8B ZFP3 NR0B2 RUNDC3A DHODH BCHE ARL2 FAIM PCOLCE2 HK1 CYP2B6 CLDN11 ENPEP GFRA1 FAM222B ALAS1 MT1X IFT52 DNAAF4 EHHADH MTARC1 C3 PRKX PIAS3 PLEKHG2 CPS1 SEMA3C RHBDF2 CCDC102B PYGB GCH1 SLC38A1 SRC GPR35 TP53 MMP11 ARPC1B ITGAM GATM PLXDC1 STAB2 KCNN2 BEX3 TP53BP1 CAPN1 MSRB3 CRIP1 CYP2A13 PCSK1N CHD3 NFE2L3 PLIN1 RAB38 ZNF532 RASEF SPATA20 DRC4 SMOC1 NMB APH1B CEP41 FA2H HSPB7 LIFR HMGA1 CTTNBP2 NR2C2AP SLC25A25 HOXB3 AP4M1 CYP4F2 VEZF1 CDHR5 ZNF816 HOOK2 MAP3K1 IL27 UGT1A4 SLFN13 SLC17A9 SRRM3 MC1R PCK1 SLC25A36 FKBP10 ABHD17C EVC2 NR1H4 COL1A2 MTPN KCTD17 AKR1D1 NPTX1 COL4A2 TPM4 MT1HL1 SNAPC2 APOB CCDC30 PCDHGC5 PLXNA1 IQGAP2 ZBTB4 CSTPP1 RFWD3 DEPDC7 HKDC1 GTF2IRD1 GPC4 NT5DC2 FGG PDE3B CST1 KRTCAP3 BACE2 PLEKHB1 KLHL42 ZNF611 SLC7A2 AGXT2 C4BPA IFI27L2 SYDE1 TRNP1 TPRG1 ABCG8 KLC3 SLC39A6 CAPN6 CPNE7 DDR1 LCN2 CFI GLTPD2 HSPB8 PRR11 PIERCE2 CREB3L3 CYTH2 G6PD RBMS2 SARDH ABCA9 MELTF MVP RHPN1 GCNT3 ASNS SLC6A12 CRACR2B PDE5A ARHGAP27 RPL22L1 PCDHB9 SLC10A1 HES4 DMTN TAS2R5 SPP1 SLC10A3 CIB2 RACGAP1 HSPG2 ASGR1 DUSP18 COL3A1 DHX38 ANTXR1 MCM4 LAMP5 SLCO1B3 FABP1 ABCA8 VLDLR TPPP2 XRCC2 ABR PRODH2 KRT15 SERPINA6 CTTNBP2NL LILRB5 NEU4 CST6 ZNF431 HS6ST2 MASP2 MCM3 FGF21 SPSB2 PLEKHH1 F13B CA5A SEZ6L2 THRSP GRIP1 FHL3 MFSD2A VTCN1 SFXN3 TMEM61 FOLH1 DTX3 COLEC10 TM6SF2 HIP1R LPAR2 ANKRD1 TPM2 DYNLT2B MT1F CYP2W1 CCDC34 SYNGAP1 SLC16A2 THBS3 FAT1 RPL13A ZBED8 AMH PEA15 UBE2A MYOM1 ELOVL6 ABCC6 TMEM231 ITGB3BP CD5L FBXL2 FAXC MBL2 CES1 SERPINE2 PCDHGA4 PWWP2B LAPTM4B OBSCN TRIM11 SOX9 RDH16 SLC47A1 ZNF775 SLC25A42 BDKRB2 FKBP9 S100A2 PIK3C2B DSG2 COL4A1 ARMCX1 HSD11B1 RORC ENAH CYP3A7 F9 ERV3-1 MCOLN3 ADGRG1 EPB41L4A TRIM47 LYPD6 ELL2 PKN1 NAP1L1 ZBTB12 FAR1 METTL9 SAA4 FCN2 ZNF385C JAG1 ASAP1 PHYHD1 C1QTNF5 ARHGAP8 YJEFN3 MAP3K12 ITIH3 G6PC1 C5 SGPP2 TGFB1I1 C20orf96 N4BP2L1 PHYH ENTPD6 PAQR5 IRAG1 UAP1 BICC1 FBP1 FBXW9 CDR2L TM4SF5 CFL2 ZSCAN16 MITF MNX1 CRLF1 PRSS8 ABCA3 PPIH PKP4 ARHGEF28 FUT4 SLC60A1 TLCD4 CPN1 ARNT2 NDC80 RHNO1 EHMT2 KIF18B ENPP1 ADRA1A PCLAF MAML2 SLCO2B1 CYP2C19 LMTK3 ENDOV NEB SSBP2 PIMREG KRT19 E2F1 C5orf46 PON1 PLXNB3 ERLN LRCOL1 CSNK2A3 TTC36 SLC25A20 XPR1 CTBP2 MCM2 HMGCL CDS1 PLVAP LIPH OSBPL3 MGAT5 BAMBI TBC1D16 GSTZ1 IGBP1 UGT1A1 BICDL2 SLC25A15 SLC2A1 BTN3A1 IRAK1 UPB1 PLIN3 ALB MANSC1 ORAI2 FGD6 TMEM253 PROSER3 KIF23 OSGIN1 NDRG3 C6orf141 SELENOP GULP1 DCDC2 APLP1 CTTN ETV4 ECHS1 SLC51A LZTS3 RASSF8 LIPC CRHBP HEPH ARHGEF18 PTHLH ICA1L ADRB2 CAV1 KCNK5 DUSP4 KIFC2 HEPN1 BBC3 CALU CLEC11A YBX3 GPSM2 LECT2 STK32C ZNF704 CCDC80 ATP1B1 FETUB CYP8B1 NR1I3 TMEM132A PZP SPATC1L TMEM67 CDT1 SLC22A9 FLNA KRT80 TGFB2 PPP2R3A WDR54 ARHGEF16 SHD CDCP1 TPBG ADAMTS10 RHBDF1 TCTN1 SMCO2 CHI3L1 LYPD6B KIF3C KLC2 MDK IFIT2 GABBR1 CHRD ADAP1 ENDOD1 ADCY6 MT1M STC2 ADAM28 SMIM29 SLC9D1 BLVRA ADAM9 HOXB5 CHST3 STX1A NR2F2 CBX1 GNAO1 LRG1 SLITRK3 SPOCK1 MAPK12 SEMA6A MELK MGP SGCB LGALS1 ID3 MYL6B ASGR2 ABCC10 NFATC4 VGLL1 GPAM CYP2A7 CIDEB SLC39A5 PPP1R3F GSTA2 UBD RTP4 ITGA11 RTN2 GLS DEFB1 ADAMTS9 MYOF PNPLA3 VSIG1 UBE2C ZNF707 PAX8 ADRA1B MACC1 SULT2A1 CADM4 AZIN2 CASK TRIM55 FKBP1C SINHCAF FAM20A TNFRSF19 TRIM46 ZNF19 PSMG3 ARL4C LRRC1 STK33 PIP4P2 CANT1 MPP3 LTBP2 PRICKLE1 TCEAL9 PLAC8 COX6A2 WTIP HSPB1 PKHD1 ZNF219 MAGED4 SCRIB MAP9 F10 MCU CCDC74A CNNM1 LDOC1 IQGAP1 IFT70B BBX EFEMP1 ITIH5 VWCE PLPP2 PIH1D2 LLGL2 METTL27 CXCL12 FMO5 MROH1 NUDT1 APOC2 UPK3B ZNF468 BTC DTD1 CERS5 RAB6B HCFC1R1 MTTP HOPX PDE4A PHLDA2 ARHGEF25 CERCAM ATL1 C4BPB PMFBP1 A2M P3H3 KLF15 ANKS6 ABCB4 TP53I11 ABCB11 PLG KCTD10 ANLN HSDL2 H3C4 OVOL2 LTB4R2 ZG16 CD36 IGF1 SPDL1 ALDH1L1 SERPINF2 CTNND2 PCDHB10 GPT HJV PCDHB5 TNFAIP6 TSPO PLIN4 F12 NES HAGHL IGFBP6 APOE PRMT2 SPA17 P4HA2 B4GALNT1 DAPK3 ARMCX6 SLC7A11 FTCD CES4A TOP2A CD59 PACRGL ANKRD36 HSPA12A CCDC191 RABL2A RAB11FIP5 SLC1A5 NR1I2 SPOCD1 HIP1 FOXS1 ATP9A G6PC3 AGBL3 MARCHF9 SELENBP1 CHAF1A ADGRG7 GCGR ITGA3 ID4 FBLN2 SHBG HMGA2 SACK1H TUBB3 SPAG16 UROC1 IQCK NECAB2 ALDH1A1 PLP2 INPP4B TSKU COL5A2 CCNG2 TRIP10 TNNT2 SLC17A2 DPCD CLIP2 USP2 TCF19 CARD11 PTGFRN BSPRY PCDHB2 CDH6 OXT FCN3 EME1 CHMP3 BAIAP2L2 MSI2 ENPP5 CNDP1 PDGFA CDKN2B SLC6A6 PCDHGC4 KIF13B ALCAM RAB25 DLX4 LXN APOM TMEM125 EPN3 RMI2 SEMA3E DCXR MDFI CD200 ZNF320 NEURL3 ADGRB2 TAGLN NIBAN2 CAVIN1 GLIS2 ACKR2 KIFC1 CDK4 RCN2 LIME1 CYP2C8 CYP7A1 ARMCX2 LPA PIERCE1 CCNE1 IL18 ENPP7 VPS41 NSUN6 MFAP3L ICA1 MECOM CUL7 CST2 DNM1 SLC16A7 TMSB15B DUOX1 CEACAM6 ITGA6 COL4A5 SLC39A13 DYRK1B ADAM10 PKM IL11 C8A MSMO1 PODNL1 MSH2 DUSP12 HAO1 CUEDC1 SSC5D VXN SERPINA7 CLDN10 ATP1A1 GCNT4 MAP2 QSOX1 CNGA1 FAM171A2 ELOVL7 TES ADH6 DSG1 CHRNA4 SOD3 TEAD4 VAT1 CYP2C9 GPC2 TENM1 SMPDL3B PCDHGB4 C8B DOK4 DNAH7 DNAL4 CFHR4 PTGR1 TMEM164 SYT7 TXNL4B PCDHGA7 ESM1 TYMS ARHGEF38 ENHO AGMO TPM1 CFP SH3YL1 B3GNT3 ACADL GPSM1 PRR12 HGFAC MTHFD1 ANXA3 RGN RIDA DNAJC9 CEP131 INAVA CYTH3 KLF5 DNASE1L3 SPINT1 GVQW3 ACY1 COL8A1 PLXNA3 KCNJ16 FZD6 ZNF71 CDC6 FNDC5 ANGPTL3 PFKP KDM5B MMP24 VIL1 PLA2G12B CYP3A4 SOD1 CIMAP3 GALNT3 PTGFR CA12 UBE2S PLSCR3 FAM81A FYB2 ATP6V1E2 L3MBTL1 XPNPEP2 TLCD3A HPD EDIL3 HID1 KANSL1L MEGF6 LRRC37B DSC2 HDGFL3 NUGGC PCDHGA6 BEX2 SEC14L6 ST3GAL6 EME2 MOGAT2 YWHAQ CTSC MT1G CDH13 ANXA9 GRHL2 SLC38A4 F2 BMP2 NME1-NME2 BDKRB1 CYP2J2 WDR35 RPGRIP1L PTPRM SULF1 GPRC5B MST1 PDGFRB CDH1 C1R SDCBP2 SLC38A3 SMAD3 COL10A1 SLC27A5 MCM8 ZFP62 APOBEC3C AP3M2 S100A11 DKK1 QDPR DNAL1 HOMER3 CDC20 RELN TOP6BL SLC22A10 ADAMTS12 SMYD3 GAL3ST4 PDE1C HAPLN4 CDK1 ANXA4 GCA FMNL2 MAN1C1 STMN2 RNF19A PIPOX TIGD1 PCK2 ACTA2 RAP1GAP2 GSTP1 PDZK1IP1 PRKCA PTK7 F11 F7 HBA1 ADCY10 GPRIN2 WNK2 SLC52A2 TRIM16 DZANK1 RGL2 MARCKSL1 MAP7D1 APOA1 LOXL1 MAP4K5 OSCP1 PGBD5 RTP3 FSTL3 CXCL8 CTHRC1 SPINT2 MCTP2 CYP2D6 IQSEC2 DBH TNFSF15 CBX5 CELSR1 DKK3 COL22A1 MAPK15 SLCO3A1 TMC4 IGFBP2 PDPN ANKRD13D ILDR1 GTPBP2 SELENOM EPHB2 LAD1 TANC2 CCNB1 HSD17B13 SHMT1 DNAAF3 ITLN1 SLC7A1 MINDY4 LAMB3 HMGN4 MFGE8 SLC22A25 OXTR NIPSNAP2 CDC42BPG PCNX2 RECQL4 GABRB3 SPECC1 NCS1 MARCHF3 MPPED1 GK5 FGL1 LRRC23 BHLHE41 SFRP4 BDH1 TGFA AADAC HEPACAM ATP10A CES2 COL11A1 SC5D PCSK6 FOXO6 FXYD5 NOTUM DCTPP1 SHISA4 KIF20A SLC1A2 DNAJC12 RAD51AP1 WWTR1 RNF157 SOX12 KLHL29 KMO ARG1 FCHSD1 NRM GBP3 GLDC TNFRSF12A RASSF3 REEP6 MFAP2 VANGL2 THBS2 CECR2 ZNF135 STEAP3 STK32A RFX5 CP EIF5A2 OIT3 SSPN PFKFB3 SOX5 C12orf75 F2R CDCA3 SLC4A3 ZBED5 TMSB10 H4C8 GALNT10 CYP17A1 CEACAM7 FANK1 ZNF124 ACAA1 LIF LEAP2 EVA1B DTX1 MXRA8 PYGL SPEF2 CLHC1 APOA5 RTL8C CSTA COL6A3 AFAP1 SMKR1 IFT81 HP ZNF467 SPINDOC ABHD11 MYRIP PROC PFKFB1 FOLR1 UBE2T PLCD3 SLC22A3 SPHK1 APOC1 ACLY S100A6 GGH PEMT PDGFB CHMP4B GMNN JRKL CCDC74B SEL1L3 CDC45 ADH1A IGFALS AP1G2 RAB27B UNC119B FNDC1 ITGAV ITGBL1 EFNA4 DPF3 EPCAM A1BG DNER AZGP1 MACROH2A2 MT2A IDS GPR160 CEP89 GJB3 LOXL4 S100A10 CPB2 CAVIN3 SERPINA10 KMT5C AEBP1 CARMIL1 RCAN1 TTC38 DCPS MAD2L1 CSGALNACT1 TEAD2 CRYBG2 CLDN4 NADK2 BRCA1 CAPN13 ANXA13 FBLIM1 CLEC4G LAMA3 VN1R1 TTF2 ATF7IP2 MRC2 PHC1 FGF12 ACAT2 TMEM98 ARL6 IDO2 CETP SMARCA4 VIPR1 TAT SH2D3A C1orf198 DOK1 SRPX2 SLC25A24 BMP4 ADCY1 ANKRD52 HBA2 PTPN13 CCDC78 CETN2 GLYAT ETNK2 NKD2 MFSD6 CDCA5 SORL1 PRRT2 CCL20 TMT1A LCAT GAMT SCARF2 TTR EPHA6 CAPN2 PLK1 UBE2Z WNT5A ANKRD36B BBOX1 CEP55 LDB1 ANG CTXN1 ZNF496 EML2 AFP CDO1 GAS2 SLC45A4 UGT2B15 TONSL SEPTIN8 LMCD1 GINS1 FAM227A PRTFDC1 LEPR NPW RAB11FIP1 DTNA SLC16A3 ESYT3 TMEM147 PORCN PON3 PIGU COL1A1 NCAPH SMAGP AASS CYP39A1 GOLGA7B PIWIL4 SLC52A3 ASPHD1 LZTS2 TEDC2 PLS1 PGLYRP2 E2F5 APOA2 GPX3 HS3ST1 SLFN5 IGF2BP2 MEAK7 NPY4R SLC27A2 CHMP4C UBE2Q2 NECTIN4 CYP26A1 SPP2 CFTR SEC14L2 ALDH8A1 ADGRA2 MYO5C EIF2S3B PRC1 TM4SF4 YKT6 CTH PLAT CRB3 ITGB8 DRAM1 LUM RNF213 SLC25A47 CFAP57 GYS2 ANKDD1B EXOC6B SLC35B2 MTCL1 ENO2 SFN CYP4F3 ST6GAL1 UXS1 KCTD1 MEX3D LMOD1 BCAS4 BCL9 MMD GPT2 PRRX1 ITGB1 ITGB5 TBC1D19 CNN1 COX19 TRIM45 CREB5 SNX12 TLCD5 SDS SLC6A1 PLPP4 DYRK2 HPX SMIM5 ACOT1 SYCE1L OGDHL TNFRSF21 AKR7A3 GPAT3 PAQR4 TRAF5 PTP4A3 H2AC25 PAFAH1B3 GREM2 CHEK1 H6PD CFAP91 EPDR1 PAM TESMIN RBM41 C9 TNFAIP8 MAL2 SIPA1L3 BHMT KNOP1 FBXL19 VSIG10 USH1C PFKM MAPK3 ENTREP3 OSBPL7 GLYATL1 AP1S3 BPGM RAB3B SAMD10 GADD45B CFAP36 OAF CYP4F12 PHLDB1 UNC13D ADH4 ABCC2 B3GALT2 CYP1A1 KLKB1 DCTN2 BICDL1 PDGFD TRAM1 SLC2A2 PLEKHN1 SLCO1A2 EXOC3L4 CENPK CSNK2A1 SLC35F2 ARL2BP CHST9 NCAPD2 GLT1D1 PPP1R14A TMEM119 ANKRD29 CD302 UCHL1 SERPINC1 FHOD1 SEMA3B FZD1 ITPR2 KNTC1 YWHAZ EPS8L3 MARVELD3 ETFDH TCF3 SARM1 CD22 DBN1 PLA2G2A RTL8B AGBL5 TUBA1B CYP21A2 NCEH1 MYO1D EPHX2 APP ELK4 STEAP4 MPC1 ARL14 ALOX5 MAT1A RASGEF1B CAV2 TPGS2 ASPG CFAP221 RPL39L TTYH1 HPGD TNNT1 APOC3 DNAH14 RIF1 TMEM51 SORD DBNDD1 SLC9A1 NXNL2 TUSC3 NRSN1 H2BC26 POR NPNT FMOD PROS1 LARP6 KIRREL1 DYNC2LI1 PDP1 RDH13 ECT2 PKLR UGT3A1 PERM1 CLIP4 PHLDA3 CROCC2 ESPN ZDHHC19 ESR1 NCK2 KCNJ11 LYVE1 HLF DPYS ARL4D CCDC136 EPB41L4B PDE7A AFM MYRFL AJM1 PDLIM4 DEPDC1B WNT7B LOXL2 FHOD3 COMP DEGS2 CTSK ARSJ HAO2 KIAA0753 MSRB1 JUP CACNB1 SLC25A6 TC2N DCBLD2 CIP2A UGT2B17 KIF2C ATP2B2 ZC3HAV1L S100A12 DNM3 AMBP PPARA HAAO MNS1 MME CRIM1 IDUA RARRES2 INCENP SLC39A14 ARSI CCN3 DCAF16 CA11 NPHP1 SPRING1 TAX1BP3 ORM1 GLS2 ARHGEF26 TP53I3 IFT57 TPPP3 ZSWIM4 DMGDH CLDN9 ITIH1 DOC2A FIBCD1 TREM2 RASL12 MCAM TAGLN2 ABCG5 SYNGR2 GCDH TMEM106C RASAL2 TESC WFDC2 COL16A1 PLGLB2 PLEKHG4 RNASE7 DGAT2 JADE2 CCDC102A LRRC56 JRK PRR36 HSD11B2 QPRT UGT2B7 GPRIN1 PYCR1 TMEM102 KIF12 RUSC1 SLC25A18 PPDPF KRT7 PRMT2IP ARMC9 ACSL1 CHCHD3 GHRHR CCN2 SMLR1 STK39 G0S2 CYP4A22 GLRB CCDC152 ABHD6 C2 TCEAL3 EVA1A SPATS2 AKR1C4 BHMT2 GC FBN1 TRAF2 FAM241B TMEM65 ZNF579 FXYD1 AACS ALDH3B1 CLEC1B C6 PDLIM7 GRB7 SLC39A10 PSORS1C2 IMPDH1 PAQR8 S100A3 LIMCH1 SFTA2 LAMC1 RALGPS1 GRID1 DTL SERPINA11 GCKR CLEC4M ACAT1 PXMP2 SMARCD3 SAA1 LGALS9 CYP4A11 FMO1 GIPR VCAN SCTR ITGB4 PLIN2 PMEPA1 RABL6 FHL2 ECHDC3 LDHD CC2D2A CEP112 AGRN RSPH1 TMEM220 PKMYT1 ZNF714 PTPN14 ZNF33B PTPRF PCDHB14 MTMR2 ZNF664 HYDIN BRSK1 LRP10 VIM FOXQ1 OTC IL1RN ZDHHC13 PIGS DZIP1 TRPM8 UGT2B10 LGALS3BP SLC23A2 MAPK10 ARRDC2 XKR6 JPT2 RAP1GAP NRARP RAB34 KHK CYB561 GOLPH3L ZNF580 GAS2L3 ZC2HC1A ZNF142 SCD LTBP1 CMTM4 RHBG UBASH3B CA9 ZNF827 TF HPR MAP4K3 LRRC14 DMPK NAT8 CDH24 SFXN5 SCRN1 DDT LFNG IQGAP3 C8G NXF3 NEK11 TYRO3 GPLD1 MMP2 PTH1R P3H4 SPEG MASP1 TSPAN15 LRP8 CD58 ACAA2 EPS8L1 GRAMD1B C1orf116 CCNB2 GSTA1 MLLT3 CHIC1 PLLP PRG4 TACC1 CSPP1 CKLF KRABD3 TMEM176A SLC2A9 SKAP2 ARF3 HGD DLG5 SLC6A13 KIF3A SLC34A2 EPHA10 LAMC2 CHAD PANK1 MLXIPL TDO2 MOXD1 HAL FANCI MUC13 FGFR2 THPO RBP4 ADHFE1 LLGL1 THY1 TMEM200A DSTN LYPD1 EDA ARID3C ABLIM2 C6orf132 ACSM2B CFHR5 VAV3 APOC4 CXCL1 PYCARD UVSSA ZNF83 PSMC3IP NCDN ZNF846 RAVER2 CLIC1 AR FAM219B ACADSB AP2B1 IFT22 STK36 PGAP4 LBP PRSS22 ZNF594 FOXF2 NAT2 STMN3 CUX2 PLGLB1 LBH APOH SYBU ASF1B EFCAB7 CSPG4 ALDOA PRSS16 AVPR1A FOXA3 ELFN2 WNT10A CXCL2 CFHR1 HRG IL17RE CCDC9B MACIR ZDHHC1 LAMB1 CNTFR ADI1 SLC29A2 CLYBL ABCC4 UBALD2 LIPG EDA2R H2BC18 RPLP0 GMCL1 KLB SLCO1B1 ASPDH GJB2 SPATA17 BMPER BBS7 DLG3 RTL8A KDM8 ZG16B ANO4 HEYL CADPS CTDSPL LGSN STRA6 HDAC7 AHSG UGT2B4 MLIP PSAT1 PITPNM3 INSIG1 MOK TMEM237 MAPK7 TSPAN17 FAH RAB36 EVC NME5 SP1 HMGCS2 LEF1 PPP1R13L APPL2 KCNF1 DCLRE1C FUT2 SLC75A1 ANKMY1 XYLB FAM117B CD47 PLCB3 INHA PRKD2 PLAU ADRA2A TMC5 SERPINA4 MARVELD1 TTLL1 IGFBP1 MTHFD1L ZFP41 ANXA5 FOXM1 PNMA1 FAM151A NHSL3 LRRC37A3 BICD1 CALB2 B4GALNT3 SACK1B SCD5 SEMA4F NICOL1 GSDME C2CD4A CRACD CPLANE1 ALPL PRR7 GALNT7 CMTM3 CRYAA KDELR3 SLFN12 SLC22A1 ANKRD13B FXYD2 CYB5A PI3 CENPF

Column: oncotarget-08-26591-s003.xlsx-mRNA-Gene_Symbol
Caption: tissues. Among them, 640 mRNAs were downregulated and 1580 mRNAs were upregulated (Figure 1C–1D, **Supplementary Table 2**)
Genes (2197): SMLR1 NUGGC LLGL1 PTGFRN FBLIM1 CCDC191 LIPH METTL9 CD47 PDGFB MKI67 IGBP1 TNNT1 LRRC56 PNMA1 FZD6 KIF20A PMEPA1 TGFB1I1 TNFRSF21 ADH6 UBE2A LMOD1 ZNF135 HJV F2RL1 LIFR PIMREG CCDC112 LCAT CKLF PIK3C2B ADRA2A CDH24 CTSK DYNLT2B GRHL2 EXOC3L4 CRB3 JCAD TMEM163 PIP4P2 MYO1D WFDC2 HAL MLXIPL ACSM5 PDE7A CHAF1A RERG NPM3 IGFBP1 DAO ITGAM SLC25A42 RABL6 VSIG1 ACAA2 BDH1 ANKRD36 GPC4 PRKD2 ANTXR1 FOXF2 STK39 SEC14L6 DTNA CST1 SPATA17 PLGLB1 KCNS3 DNAAF3 FSCN2 SPARC CYP4A11 ITPR3 TM4SF5 TMEM125 ARL6 ST6GAL1 ETFDH C4A ATP2C1 GFRA1 CPLANE1 APOA5 ZNF611 ESR1 A2M PORCN ITGB4 HEPN1 TBC1D19 ARID3C HK1 ANXA3 ETNPPL TXNL4B LOXL4 LRIG3 FAM220A HCFC1R1 ACY1 EVC2 FAXC EPB41L1 SLC38A3 MCM3 ELMO3 ARL4D GCGR PRR36 PAQR8 ENDOV MAPK12 LIMK1 GPX8 MCM7 UPB1 SLC25A18 HIP1R UBE2C DUOX2 COL4A1 CRIM1 KHK CENPF GABBR1 LCN2 AZIN2 IGFALS DCTN2 GPR35 EDA H6PD CCL20 CRIP1 CNTFR COX19 TRNP1 BHMT2 TSPAN17 CMTM4 ZNF532 KIAA0753 PAPLN ZNF124 INSIG1 FHOD3 ARHGEF16 AOX1 MAP4K5 BICC1 ZBTB4 NES MAP3K21 SLC61A1 PLEKHG2 ZNF846 RAB38 GK5 RHBDF1 CLDN11 CPNE7 ATP2B2 SELENOP SPSB2 CPB2 AACS IGFBP2 ORM1 ZNF239 CFHR2 ACSL1 SLFN13 VEZF1 ERLN RELN RDH13 CSGALNACT1 F2R APOM TMEM231 CLDN9 SLC12A2 MOGAT2 ADGRG7 SLC39A13 BPGM PAFAH1B3 ECT2 CHCHD3 RFX5 MRC2 ARHGEF17 SLFN12 MT1M MCAM ZC2HC1A MACC1 SCARF2 NCK2 PFKFB3 NOTCH3 IQCE LYPD1 PERM1 SMCO2 ZBTB12 HOMER3 SYDE1 LDHD MCU LEPR NUDT1 PROC SYNGR2 BACE2 ASNS TMEM176B FAT1 CFHR3 KLB SCARB1 CNDP1 TANC2 SLITRK3 CTDSPL STAB2 TRIM65 XYLB DPF3 PAH HAO2 CNNM1 CD5L F12 ELK4 LAD1 DNMT3L PLAT SAMD10 KLF5 CIDEB OSGIN1 GALNT4 ABCA9 L3MBTL1 PAM SERPINF1 HBA1 CHRD LAMB1 AMOT DLG5 CDK4 NOA1 SLC13A5 C4BPB KIF13B GAL3ST1 MTCL2 PRG4 ARL14 IGF2BP2 CCDC148 CHST3 UGT1A1 PPP1R9A PODNL1 C2 PSMG3 NPY4R CYP2A7 GCA CCDC30 CEP55 DMKN SLC22A10 ABHD17C C19orf33 C4BPA PIH1D2 C2orf81 LILRB5 OGDHL CEP89 ANXA13 CADPS RHNO1 CFI SLC6A12 LAMB3 CYP2A6 PAQR4 THY1 EPB41L4B SC5D BAAT SLC6A13 FGG FBP1 FMN1 MMP11 ITPR2 GALNT7 TMEM67 TEAD2 SACK1H SLC9A1 OTC CRYL1 KCTD1 DTL PRR15 MELTF DYNC2LI1 RGN HTRA3 GGH NAT8 RMI2 ZBED5 KMT5C BCAS4 SERPINH1 C1S GAL3ST4 RTP3 NPAS2 CFAP119 ANKRD13B CPD CA9 SUCO C6orf132 KCNJ16 MAP2 OSBPL7 H2BC26 OIT3 RIDA C5orf46 RALGPS1 F7 MDFI SMOC1 PCDHB5 YWHAQ ZNF213 ENDOD1 CSPG4 RNF213 TSPO ANKMY1 CYP2C8 SIPA1L3 CXCL8 KNTC1 HKDC1 PCDHGB1 PRTFDC1 GBP7 SOX5 GPD1 BBC3 PLLP COL5A1 C1QTNF5 GBP3 DOCK1 NDRG3 RAB25 UNC5B BEX2 ZNF664 PIERCE1 MYL6B AGMAT SLC25A25 MMP24 INS-IGF2 ATF5 MT1G NABP2 CYB5A GSTZ1 PLEKHG5 MPC1 CYP2D6 PLS1 IRAK1 CHI3L1 HAAO MSI2 LYPD6 CDA TPM1 GTPBP2 ANGPTL3 MAN1C1 COL4A5 SPDL1 KCNF1 MTMR11 ARMC9 SLC2A9 SELENOM WNT7B CA5A FAM222B TNFAIP8 AADAC TESMIN TCTN2 PLIN2 WDR35 BCO2 HMGCL HID1 FMOD FSTL3 FA2H DCXR NFATC4 FCN3 WNK2 PDLIM4 PRSS22 AFM VPS41 AP1M2 UGT2B17 ABHD6 DSC2 SLC22A3 SERPINA7 ESRP1 DZANK1 SLCO3A1 SFN FUT2 EIF5A2 SLC7A1 ASAP2 UGT2B15 CXCL2 ADCY1 CDKN3 SPATC1L FNDC1 GIPC1 B4GALNT1 FETUB SMARCD3 CARD11 ZNF714 BAMBI RAP1GAP PLEKHN1 DSTN PRMT2IP SLC6A1 PCLAF RPS4X STMN1 VIPR1 KIF3C RAB3B FOXQ1 CAMSAP2 GLS FRAS1 GTF2IRD1 FITM1 FKBP1C BCHE SPP1 CRACR2B ITGA11 SHISA4 KIFC1 DCLRE1C NTM TRIM47 SOX4 MANSC1 MT1H SGPP2 TF ANKRD18A FAM81A RSPH14 ZNF704 TLCD3A AQP9 KIF18B PBLD MAP4K3 ETNK2 ANO4 CDK1 LMTK3 PDE3B NCDN B3GNT5 SEL1L3 TPM2 HOXB5 SLC34A2 CDHR5 CD302 HAO1 UBASH3B MOB3B ZG16B ZNF19 NICOL1 HSPA12A CYP2C9 UNC119 PRKX MME ZFP3 LARP6 S100A10 ZNF816 APH1B FXYD2 LIPC NHERF2 DNM3 SEC14L2 IL17RE TMEM200A CYP1A1 ATP10A MAPK3 DCTPP1 ADRB2 NEU4 CD14 HEPACAM CCDC78 DNAAF4 MT1HL1 TMEM106C PMFBP1 FBXO32 GMNN KRT15 MISP MEX3D CLIP4 CDO1 ACSS3 CAPN6 PLAC8 FMNL2 CDC20 EPB41L4A PLGLB2 DNAAF11 MFSD2A CDC42BPG NPHP1 ADRA2C TBX15 MAD2L1 RND1 SRGAP1 SPINT1 MELK SCD5 KDM5B HUNK FOXS1 PSORS1C2 ZNF579 HDGFL3 SLC47A1 ALDOB EVA1A ENPP7 ALDH3B1 PKP4 CCDC136 S100A11 PCDHB10 BDKRB1 C8G DOC2A ATP1B1 SLC35F3 CXCL1 STC2 STK32C SEMA6A TYMS PDE4A LDOC1 B4GALNT4 UGT1A3 ACSM2A ZSWIM4 SSPN C2CD4A TDO2 APOA1 KCNJ8 ARMCX6 MEAK7 SDCBP2 GLDC CYP2E1 LAYN FBXW9 SMYD3 SERPINE2 TMEM119 PMAIP1 MAP3K12 GABRB3 CST2 NAT14 TMEM147 BBS7 RFWD3 TSKU EME2 EVC SERPINF2 MEGF6 CPN1 MAML2 DHODH ENHO YWHAZ PDP1 PLXNB3 EFEMP1 LGSN FGB METTL27 PYCR1 TAX1BP3 CDC6 PRMT2 MCM4 CYS1 GRB7 BHLHE41 PTPN14 IL11 ABCC9 PEMT KDM8 ALDH2 NXNL2 SPEF2 ITIH1 DPYS ACSS1 AFAP1 H2AC25 CRACD VAV3 PRSS8 GADD45B SLC7A11 NR1H4 LOXL2 FTCD RASAL2 TRIP13 SMIM29 BRCA1 SAA4 CYP27A1 QSOX1 AGMO GPT2 PLEKHB1 SLC1A2 SEZ6L2 RTN2 SLC16A8 ABCC1 FGFR1 ACADL SLCO2B1 CCNE1 ST3GAL6 LZTS2 LIPG CRHBP DTD1 TRAM1 NCS1 SLCO1B3 SFXN5 RNASE4 CYBA BUB1B PPP1R14A PRKCA CYP4F3 SPA17 SSC5D TMPRSS6 ZNF467 ZDHHC13 RCAN1 CRYBG2 TBC1D16 SPOCK1 RPLP0 LOXL1 CFAP91 MTTP PRSS23 MASP2 TC2N SLC75A1 EPHA10 DTX3 ADAMTS10 ID3 CHMP4B MARCO FAM171A1 MASP1 SYCE1L TTLL1 CYP7A1 GPC2 STK36 C8B EEF1A2 GPRC5B CFHR5 SLC4A11 ARHGAP27 MMP14 LYVE1 RECQL4 NPTX1 CYP26A1 ATL1 PLIN3 SLC24A3 MROH1 UBALD2 RAVER2 F9 FANK1 PKHD1 ADH1B G0S2 EPHA6 PROS1 CYTH2 MINDY4 P3H4 PRELP RHOV CYP3A43 SMPDL3B ATAT1 EPHX2 TMEM107 TMEM51 PSORS1C1 TMEM82 CYP4F2 GPSM1 PHYH F11 ARL2BP IRAG1 COL11A1 H4C8 PLIN1 ALOX5 HBA2 ABHD11 SLC25A6 ADAP1 NR0B2 ALDH8A1 APOB CCDC102A ZDHHC1 DCDC2 TMEM176A HRG HSPB8 BBX CES4A ITGBL1 TOP6BL LRRC23 IMPDH1 CYP2B6 PLXNA1 TROAP S100A2 PLEKHG6 CCDC80 NEB TSPAN3 ABR FBXL19 HS3ST1 PDE1C SPINDOC AP1G2 MCTP2 MUC13 KRT7 G6PC1 ARPC1B AP4M1 TIGD1 IL27 RAI1 CLEC4G MYL9 KNG1 FUNDC1 SLCO1A2 PPP2R1B CAPN13 FAP BAX BMPER WDR90 FHOD1 FYB2 PHLDA2 TMEM267 ARHGAP8 ZNF385C DMPK GJB2 ZNF580 DPY19L2 ITIH5 TPBG USP2 CHRNA4 CDKN2B H3C4 TPPP2 ADGRA2 LRRC1 CANT1 ADAM9 NT5DC2 ZWINT UNC13D SLC37A1 MXRA8 ABAT MDK SLC22A25 TESC COL3A1 GNMT PIGC UNC119B CSTPP1 RAB11FIP5 ATP9A OAF TTC36 MPP3 AKR7A3 SMOX RRM2 CUX2 BCL2L1 DNAJC12 ANKDD1B NEURL3 PROSER3 FOXM1 SLC25A47 DPYSL3 MTPN TMEM54 ARK2C GPAM NME1-NME2 XPNPEP2 TMT1A MIGA1 RACGAP1 DBN1 PYGB POU5F1 TRIM11 BSPRY MGAT5 ACAT1 C3orf52 NFE2L3 HLF FUOM CAVIN1 PIGS ABI2 ARL2 BICDL1 SERPINA4 FOLH1 C6orf141 RARRES2 LPA SCRN1 RNASEH2A CPN2 SYT7 ACAA1 NXF3 PHC1 CP CCDC14 RTL8B ITGA2 C5 CCNB1 KRT80 ZNF385B MMP7 MINDY1 KCTD10 LRP8 RTL8C MYEF2 SLC2A2 CCDC152 SMAGP SLC25A36 ITGB1 B3GALT4 SCD HOPX BICDL2 GLYCTK CLEC4M FAM117B ASPG PTHLH ZNF775 SOD3 SP1 MFAP3L ARHGEF18 GC NKD2 DCPS SEMA4F CFHR1 JAG1 IFT140 GYS2 NME5 LRRC14 YBX3 RASL12 TMEM65 H2BC21 JADE2 OXTR MAN1A1 ZC3HAV1L HYDIN AP3M2 ARHGAP44 OSCP1 COMP DNAJC9 DZIP1 CD22 KANSL1L TUFT1 SLC4A3 GRAMD1B QDPR ASF1B FLNA TYRO3 ABCA6 GAS2 JUP SOX12 TCF19 STIL AMH FGF12 SNAP25 C6 NR1I2 AGXT PTPN13 ABCB11 SPRING1 PITPNM3 DEFB1 CHEK1 DNAH7 HSD17B13 G6PC3 TTC38 QPRT SLC22A9 ZNF117 CLDN7 HPX ENO2 PCK2 RAB34 SMARCA4 VIM SLC39A14 SOX9 PRSS16 SLC27A5 HPGD MT1E ACOT12 ZG16 SEMA3E CDS1 AGXT2 APCDD1 ATP6V1E2 BTC SH3YL1 PTGR1 KRTAP5-1 SERPINA10 LRCOL1 NADK2 F13B ATF7IP2 ARF3 STX1A GCNT4 CFAP43 PLCD3 S100A12 APOH ACOT1 EEF1E1 CYB561 SPINT2 CEP15 GJB3 PRICKLE1 STEAP4 G6PD VTCN1 CTSH ALCAM TMC5 DLG3 CFAP57 ACAT2 TMEM61 RAB6B DMGDH EXOC6B IL1RN MT-ND6 SNRPN CBX1 ANGPTL8 SLC9D1 MPZL1 DSG2 PLCB3 SULT2A1 ASPA RBM41 LDB1 INAVA BBS1 CYP4F12 FBN1 PLP2 PLG CCDC34 LUM RAD51AP1 ZNF33B MAP9 KCNK5 RASGEF1B FGF21 ADAMTS13 MST1 C8A EFNA4 RORC ENTPD2 REEP6 TCTN1 CYP2A13 ASPDH E2F1 PACRGL SLCO1B1 ZNF300 EPDR1 ASGR1 LFNG EML2 CACNB3 PLPP4 ELL2 MLLT3 NSUN6 ADRA1A CDH23 PIGU CD34 FNBP1L LYPD6B LEAP2 PHLDA3 PLK1 FUT4 THBS2 UBE2Q2 H2BC18 SLC35B2 GALNT10 KLHL42 OBSCN DKK3 TRIP10 PDGFA TCEAL3 PON1 DMWD GPRIN1 ADH1A GLRB EHD2 ALDH1L1 AVPR1A CYP21A2 LXN PHYHD1 ANXA4 MNX1 FAIM WNT10A CEP41 CX3CL1 ZSCAN16 PCDHB9 VSIG10 DIO1 SMKR1 PRR15L PTPRM TMSB15B LIF MSRB3 MAL2 MFNG PIERCE2 CCNO FKBP10 ASGR2 APOC2 SLC23A2 POF1B RNF157 CMTM1 NECAB2 PLEKHH1 CST6 GSTP1 UCHL1 SACK1B AQP1 ANXA10 APLP1 GRAMD1A S100A3 ITGB3BP SLC16A7 ACTG2 RHOC TMTC2 PPIH GSTA2 ITGA6 CYTH3 CENPM NIPSNAP2 MYOF ELOVL7 SCRIB APOE HAMP SLC39A10 TNFSF15 CHAD VN1R1 MYRF ZNF468 DNAH14 SFTA2 CRMP1 ORM2 MMD NIBAN2 CLIP2 ARHGEF38 CRABP2 LGALS3BP CECR2 SLC22A7 COL6A3 PTH1R AZGP1 C1orf210 ACKR2 ALDOA FGFR2 BHMT CFAP221 CAV1 LTB4R2 TPM4 NPNT RHBG C1R ELOVL6 ABCC4 VANGL2 AGBL3 TMEM164 PPARA IFT81 SLC6A8 C1orf116 ANG NR2F2 GPX3 CYP3A4 MST1R PDLIM7 CALU ANKRD52 PCDHB2 PCSK1N SPP2 AGBL5 CYP2J2 C3 FCN2 LRG1 CYP17A1 CFAP36 CD151 COL8A1 ADAMTS9 SLC29A2 N4BP2L1 SERPINA6 PLVAP EPS8L1 CRLF1 HSDL2 GALNT18 ECHS1 SPOCD1 SPAG16 RAD51 CD36 CSNK2A3 BEX3 EME1 COL15A1 ARSJ SFRP4 ACTA2 PRRX1 BMP2 IGFBP6 PSAT1 IQSEC2 ELF4 HMOX1 PCDHB13 CHMP3 HOOK2 VCAN COL16A1 ORAI2 HSD11B2 SERPINC1 PCK1 AGRN KCND1 RBP4 HEYL CLEC1B CTTNBP2NL ENTPD6 VGLL1 WTIP CEP112 SLC2A11 SLC39A5 BLVRA SLC1A5 GSDME SYT13 PRR12 GPD2 YKT6 FOLR1 PFKP DYRK2 RSPH1 TLCD4 FAH ZNF71 SERPIND1 CA11 PEA15 IDS S100A6 FCHSD1 ATP1A1 HSD11B1 ARMCX1 NALCN RAB27B FOXO6 UGT3A1 SLC60A1 EPHB2 ZSWIM9 CIMAP3 CES3 PRRT2 PTTG1 FZD1 SCTR NR2C2AP TRIM46 MYRIP PRRG2 DUSP18 CSPP1 UPK3B COL12A1 IFT52 MFSD6 CLDN10 ID4 FBLN2 ENPP5 ABCA3 NRARP ALDH4A1 A1BG ITLN1 SLC22A15 PKM KDELR3 INHA NOTUM KIF12 TAT LAMA3 HSPG2 VEPH1 SSBP2 PLA2G12B SLC7A2 JRK FAM151A ARHGEF28 TMEM102 DNM1 BCL9 CAT PPP2R3A ITGA3 ADAM28 STEAP3 UAP1 KRTCAP3 CYP3A7 ICA1L TREM2 THRA IGSF3 SLC38A4 NAT2 MT1F DUOX1 MAT1A NLGN2 TTPA SPECC1 DCAF16 ENPEP SLC6A6 RPGRIP1L EPCAM CES2 MYO5B MAPK15 ANGPTL4 YJEFN3 DNER PROZ MOGAT3 TEX9 TUBA1C KCTD17 DSG1 CFHR4 DUSP4 DPCD DKK1 CDH1 ECHDC3 SH2D3A APP PI3 MNS1 ORC6 FOXA3 C20orf96 PFKM AJM1 RABL2B RAB11FIP1 LAMA4 SORL1 PIP4K2C AR FAM241B ETV4 HSD17B6 PKP3 IDUA THBS3 KIF23 ARG1 PLXNA3 PZP HOXB2 GAS2L3 TCEA3 ICA1 XPR1 MCOLN3 CTTNBP2 ENAH PC IQGAP3 PRAP1 PTP4A3 ANKRD36B CLYBL GCNT3 FBXL2 KIF2C C1orf198 STK33 CCN2 TTR CYP2W1 EIF2S3B ADI1 NBL1 IDO2 SARDH ANGPTL6 EPS8L3 NCAPH RASSF3 DEPDC7 HOXB3 CD58 ADM5 MAP3K1 CNGA1 NIPA1 ANXA2 FAM20A SORD TTC39A NPW TNNT2 FBXO41 STMN3 CREB3L3 FAM171A2 LIME1 PKLR MSRB1 TEDC2 GREM1 CNN1 SPATA20 MACIR B3GNT3 ANO9 PTPRF SUSD2 PPP1R13L CUL7 CHIC1 CEACAM6 CADM4 ABCG5 HGD TMEM237 DNAL4 TNFAIP6 OXER1 PLPP2 GHRHR FAR1 PRR7 MAPK7 PNPLA3 FANCI UGT2B7 ZNF707 NME2 SYBU SERPINA11 GIPR TPPP3 DHX38 BTN3A1 FGL1 LPAR2 BBOX1 TAGLN2 OLFML2B ACADSB CD200 ADHFE1 CYP2C19 GULP1 DNASE1L3 TONSL CASK RHPN1 KCNQ1 ZFP62 PAQR5 PON3 SLC10A1 CDR2L CCNG2 CES1 BMP8B RDH16 CEACAM7 RTL8A GHR XRCC2 LRRC37A3 GAMT ELFN2 RNF19A CPS1 FERMT1 CCDC74A ZNF320 GPT BMP4 INCENP SLC51A IQGAP2 MT2A CAPG KCNJ11 FHL2 APOF CARMIL1 SGCB ABCG8 CLEC11A CDH6 TPGS2 LAPTM4B ABCA8 PSMC3IP RASSF8 CDH13 MGP PCDHGA7 ARSI PCNX2 BICD1 GATM XKR6 CYP4A22 ESYT3 ZBED8 PLAU LZTS3 SMAD3 TOP2A DTX1 SARM1 RPL39L POU2AF3 TMEM220 KCNN2 SLC17A2 DCBLD2 NDN COL1A1 ZNF512 TBX2 MTHFD1 MT-CO1 DDT MARCKSL1 ADRA1B DUSP12 ANKRD29 TMC4 GPR160 GLT1D1 NHSL3 MBOAT2 GRID1 IFT57 MOXD1 GLIS2 TUBA1A LPCAT1 GCDH RPL13A COL5A2 FNDC5 EHHADH AMDHD1 OSBPL3 PCDHGA6 PGLYRP2 CTH TP53BP1 LBH RAP1GAP2 TP53 HMGN4 KNOP1 PLIN5 ABLIM2 CDCA5 FMO1 UGT1A5 PCDHB8 FAM227A TUBA1B DOK4 STRA6 TGFB2 TACC1 ZNF219 SLC44A3 CTHRC1 RNF44 NCAPD2 MAGED4B SLC27A2 RHBDF2 FIBCD1 CRYAA CAPN2 KLC2 PRODH2 EVA1B NMB CAV2 LEF1 ARMCX2 SELENBP1 LMCD1 PPP1R1A ABCC10 TRIM17 LDAF1 RIF1 ASAP1 ESM1 THPO CYP39A1 CETP P4HA2 FXYD1 CETN2 TMSB10 APOBEC3C PKN1 SNAPC2 TM4SF4 EHMT2 RABL2A ADGRG1 ARHGAP39 CYP1A2 TIMP2 CRYAB WDR54 CTSC APOC4 BRSK1 HP SINHCAF ANKS6 COX6A2 LLGL2 RBMS2 CHST9 LAMC2 GINS1 PDGFC UGT2B4 APPL2 ILDR1 ANXA5 COL1A2 GOLPH3L BTBD3 ZNF142 STARD3NL AMBP SLC22A1 KCTD11 PANK1 CXCL12 PLXDC1 RCN2 TRIM6 MSMO1 F2 OXT ALB TSPAN15 PARD6B STK32A UGT1A4 KLF15 MYRFL CLCF1 ESPN TRIM56 BDKRB2 GLTPD2 CCDC102B TRPM8 CDH11 AP1S3 VLDLR PPDPF GPSM2 AHNAK2 ANKRD13D BCL9L WNT5A ST14 SKAP2 ACSM2B CD248 KRABD3 SFXN3 FMO3 TP53I11 ASS1 CFP ENTREP3 ZFP41 NR1I3 GCH1 SLC16A3 SLC52A2 RUNDC3A PWWP2B PIPOX DRAM1 IQCK CC2D2A IFI27L2 COL22A1 NEO1 TRIM55 LAMC1 DBNDD1 NEK11 PDE5A CLHC1 HSPB1 PCDHGB4 PCSK6 MAP7D1 KLC3 MACROH2A2 MT1A DYRK1B TMED3 CACNB1 NRSN2 SLFN5 ITIH4 PYCARD CTNND2 SLC2A1 MC1R MOK HMGA2 AKR1B1 ADGRB2 DLX4 SRPX2 CBS MFAP2 MYOM1 GNAO1 TMEM132A IFT22 DOK1 CNNM4 NRM PCDHGC4 ASL AKR1D1 PKMYT1 ARHGEF26 ZNF431 MAPK10 ANLN PTK7 SLC52A3 ADAM10 PAPSS1 IGFBP5 DSCAML1 ARL4C ITIH3 SHBG SLC35F2 MLIP TFAP2A TUSC3 TRIM45 UBE2T SLC17A9 ARRDC2 CD59 KIF3A LTBP1 MYO1C ZNF581 HAPLN4 SLC25A24 FHL3 GLS2 ITGB8 OVOL2 RTP4 ALDH1A1 MSH2 ALPL CXCL6 HOXB6 TNFRSF12A SRRM3 CEP131 TM6SF2 TCF3 SLC45A4 SLC25A20 GADD45G PACS1 TEAD4 TNFRSF25 COL4A2 NAGS PKDCC TPRG1 DGAT2 TRAF2 KIFC2 SPHK1 RARG P3H3 SDS TMEM98 IFIT2 ADORA2B HIP1 HS6ST2 MITF GOLM1 ABCB4 CAPN1 PGBD5 FAM219B SHMT1 UXS1 MFGE8 DENND6B AFP WWTR1 LRP10 RASEF B4GALNT3 HPD CCNB2 ARHGEF25 VXN PRR11 B3GALT2 PCLO MYO5C VAT1 PIAS3 PPP1R14C SORT1 ABCC2 SPATS2 DOK7 CENPK CHMP4C CCDC74B GLYAT UBE2S NCEH1 HAGHL SOD1 ZNF827 LGALS1 GCAT ITGAV SEMA3B HMGCS2 EFCAB7 SLC16A1 GRIP1 TAS2R5 SRC SAA1 CCDC9B AKR1C4 PDGFRB GREM2 SNURF GMCL1 PCDHGA4 EPN3 CDCA3 PPP1R3F TP53I3 MNMIP1 EHF ANXA9 SLC16A2 MROH2A SPEG POR TMEM165 GSTA1 LAMP5 EPS8 TM4SF1 VWCE HDAC7 ACLY HYAL1 KRT19 LPCAT4 CBX5 DBH C2CD4C TUBB3 PDGFD SLC10A3 APOC3 INHBC ITGB5 GCSAM ABCC6 MTMR2 PYGL PXMP2 PRC1 CERCAM TCEAL9 THRSP EPHX1 SLC39A6 JRKL CLIC1 UBE2Z LETM2 HGFAC CALB2 ALDH6A1 CERS5 CSNK2A1 MARVELD1 ACOX2 INPP4B CDCP1 DPEP1 SHD CAVIN3 GOLGA7B LECT2 GPLD1 PPP2R2C FKBP9 GALNT3 JAG2 CHD3 ERV3-1 STMN2 ASPHD1 ADCY6 SMIM5 MVP HMGA1 DNAL1 UGT2B10 TRIM16 AASS HPR C9 MMP2 CLDN4 MARVELD3 RUSC1 ENPP1 VIL1 IL18 CFH NECTIN4 TENM1 MAPK13 PCDHGC5 MTHFD1L BAIAP2L2 IQGAP1 TRAF5 ADH4 USH1C FABP1 CDT1 CFL2 NQO1 MICALL2 TGFA KIRREL1 PLA2G2A HES4 ALOX5AP GLYATL1 TTYH1 PIWIL4 RNASE7 NOX4 ZNF496 CTXN1 CYP8B1 CCDC24 MT1X CSTA ISLR KMO DEGS2 TTF2 PDZK1IP1 SEMA3C CELSR1 CUEDC1 CIB2 C12orf75 NDC80 SLC38A1 CFTR LIMCH1 LBP MCM8 KLHL29 ZNF83 H2AC7 FGD6 APOA2 MAGED4 RBP5 SNX12 CREB5 ZDHHC19 HEPH MUC1 TNFRSF19 DBNDD2 PLIN4 TMEM253 UVSSA AEBP1 EDIL3 F10 MCM2 NUSAP1 UNC93A LRRC37B PAX8 KLKB1 NRSN1 PLEKHG4 MT-ND5 FXYD5 LGALS3 NAP1L1 SYNGAP1 SYT8 ING4 CTBP2 RGL2 MBL2 CMTM3 DMTN DDR1 PCDHB14 GCKR HSPB7 PGAP4 CA12 UBD DNAAF9 GPRIN2 MICAL1 MECOM ELOVL1 ZNF594 AP2B1 EDA2R GRHL1 DRC4 ALAS1 RPL22L1 ARNT2 ANKRD1 SULF1 AHSG PFKFB1 IGF1 TES E2F5 CTTN ADH1C MTCL1 TAGLN PCOLCE2 APOC1 PHLDB1 SLC25A15 LTBP2 CIP2A CDC45 DAPK3 COL10A1 DEPDC1B UROC1 PTGFR ADCY10 TLCD5 LGALS9 PDPN ADAMTS12 RAB36 FMO5 RCL1 MPPED1 COLEC10
